Paper: PMC10653872
Source: Rummagene, which extracts columns of genes from supplementary tables. Genes are given as human symbols even where the study used another organism, and not in the table's order.

Column: mbio.01556-23-s0004.docx-0-Unnamed_0
Caption: pathways (18, 19), we identified several components of the Hippo and Wnt signaling pathways (**Table S1**)  mbio.01556-23-s0004.docxHPV8 E6 associated cellular proteins  Click here for additional data file
Genes (204): NCOA3 TSEN54 TCAF1 CALR POLK DAP3 UBR5 SUPT5H BRF1 SMAD2 DPYSL2 BIRC6 CCDC6 CAMK2A TRAP1 OCRL AJUBA PER1 NCAPG2 RESF1 RPS6KA5 NXN VCPIP1 BTAF1 PDZD11 TNIP1 SMAD3 NLRP2 TADA3 MTA2 L2HGDH KDM3B MTA1 NAB1 UBR2 GET4 STRN4 LUC7L3 POLG MAP3K11 CAMK2D TRADD FHIP1B STK3 TET2 TCF25 NCOA2 ARHGAP29 PARD3 GAPVD1 CFAP410 SDE2 STRIP1 CDC25A TBL3 RNF41 TRIP13 KDM3A GATAD2B AIP IGBP1 GNA12 NOP2 IFT74 MAML1 MTDH NASP PEF1 DHCR24 EMD PFDN2 CBL ZNHIT2 EHD2 RECQL4 MBD2 ARVCF AFG2A DCXR RRBP1 U2SURP STAT3 HJURP SCAF8 TSG101 EPS8L1 MED13L IK CTTNBP2NL NRIP1 GNPAT FOXP4 RIN1 HELLS AFG2B CHD3 FANCG CSTB DDA1 TPR GPD2 MGME1 ELP4 BCL9 MAP4K2 ZC3H14 CIAO1 EBNA1BP2 TRMT61B ITPK1 CIAO2B NLRX1 TANC2 PYGO2 YAP1 NCAPD3 HDAC2 SHROOM2 IWS1 TRMT1 TRIP6 OTUB1 UNK AKTIP BOP1 LPP CHD4 PFDN1 PFDN5 TEAD3 NCOR2 RTF1 LZTS2 BCL9L HOOK1 C5orf34 LUC7L2 HM13 EHD1 TTK ARCN1 OGFR PDS5A RIC8A TSR1 ERCC2 SGF29 PDHA1 TBC1D4 VBP1 TRIM37 PFDN4 INTS6 DCP1A SYBU SMARCD2 ADAM15 GALK1 LEMD3 EXOSC10 TEAD1 NIF3L1 IFT81 NCBP3 SKA3 PTCD3 STARD13 NUDC GAK LYAR BCKDHA STRN3 PLCD3 AASDHPPT ARB2A VPS11 CREBBP CD2BP2 RCOR1 HDGFL2 IRAK1 PFDN6 RAI1 PPIH YLPM1 UBE3A SHC1 PXN PSD3 UBE3C POP1 SACK1H MOCS2 SATB2 SART1 SMARCAD1 STIP1 MOB4 TSEN2 KDM1A KLC1 RIPK2 GPATCH1 SIK3
